Paper: PMC12517509 (part 1 of 2)
Gene lists read by software from the paper's tables and supplementary files (Rummagene). Names were converted to human gene symbols, whatever the organism studied; row order is not kept.

Column: pcbi.1013566.s003.xlsx-GSE183795-Unnamed_2
Genes (890): ALDH1L2, RNF128, CDH11, IFIT2, MICAL2, SACK1B, GCNT3, FUT2, ADAM9, TMSB10, TRIM59, CHAD, GAPDH, TSPAN15, DSC3, ITPR3, NRN1, ANTXR1, OGN, SHROOM3, SERPINB9, OR10G9, LGALS3BP, MT1H, CRAT, F8, TMC5, LRIG1, UBE2T, SLC1A1, TPM2, TMEM45B, GAS2, SLC11A1, RNF212, TGFB2, IL1RAP, CTRB2, ENO2, ANGPTL1, LAMA4, CORO1C, APOH, BPIFB1, S100P, COL12A1, IDO1, ADHFE1, MXRA5, GPR87, DCBLD2, PDE3B, BICD1, LEF1, RTKN2, F2R, ITGAV, SYBU, OAS1, VTCN1, BAIAP2L1, CHN2, MMP9, NTRK2, WNT2, KRT8, ASPN, GPT2, PGA3, CARD11, TUBA1C, PRKAR2B, IFITM10, CDC6, DCBLD1, ZBTB16, COXFA4L3, SCAMP5, POSTN, PRRX1, BACE1, ADAM28, ARPC1B, RAB27B, REG1B, TFF3, CLDN4, PXDN, RAB23, SERPINB2, INPP4B, IFI44, SEMA7A, SQLE, PNLIPRP1, F11, EPCAM, CD82, GNB4, SRPX2, PLS1, APOL1, CORIN, PTGER4, CEACAM6, VSIG1, TPST2, EPSTI1, SLFN5, GP2, CXCL10, DPY19L1, GALNT5, PRRG1, ARHGAP26, DAPP1, CAMK2N1, ENDOD1, ZG16B, COL3A1, G6PC2, LIFR, ITGB6, DPT, MFAP5, CAPRIN2, SLC6A6, MMP12, CTNND2, KRT19, PDZK1, TMEM45A, MMP14, KCNK3, LGALS3, DPEP1, CDH3, ISLR, NR5A2, NPC1, SLC9A2, CTTNBP2, ZNF185, PHGDH, ACTA2, ARHGDIG, PRLR, ABAT, NPR3, IL18, RSAD2, CCNB1, IFRD1, FHL2, MET, ATRNL1, TCEA3, PCDH7, TIMP1, PLA2G1B, CD36, DNASE1, GSDMC, MSMO1, TRHDE, TNFRSF21, ERBB4, MST1R, GSTA2, FABP4, SPP1, BCL2L15, LMO3, SEMA3C, PMEPA1, LRRN1, TPX2, XBP1, PKM, NREP, VCAN, FBN1, PLA2R1, HOMER2, HK2, BHLHE40, GIPC2, SERPINB5, LCN2, CNKSR3, SEMA6A, KLK7, ANLN, LAD1, GPD2, GPHA2, GPC3, MT1G, SLC22A3, TBC1D30, TACSTD2, PLAU, GNMT, PSAT1, MAT1A, CELA3B, SLC7A2, ANXA2, NDNF, TFPI2, CEACAM5, FAM3B, S100A11, PLOD2, FOSB, ANKRD50, PLBD1, ID1, PTPRR, TMEM88, PARP4, RBPJL, HTATIP2, SULT1C2, MACC1, GATA4, P4HA1, ERP27, SERPINI1, SNAI2, IL1R2, SERPINI2, MYC, CLPS, SLC4A11, F2RL2, CENPF, BUB1, ENTPD3, FBXO32, BTG2, TNFSF4, FAP, RYR2, C1orf116, CAPN9, LMO7, PARP9, C7, PYGB, TNFRSF11B, OCIAD2, TBC1D2, FCGR3A, KLF15, TINAGL1, FERMT1, SV2B, DDX60, CCL20, RACGAP1, C6, EGF, TNS4, SDK1, CP, IFI16, FKBP11, JUP, USP2, CTTNBP2NL, SORBS2, SLC4A4, ITGB3, CELA2B, GATM, GRPR, CLIP4, CYP2C18, ADAM12, FGL1, PAIP2B, ALOX5AP, GMNN, IAPP, ANO5, FRRS1, AGR3, BHLHA15, A2ML1, CHST9, SAMD9, DHRS9, MYOF, DDX60L, HEPH, CTH, ACSL5, SERPINA1, KPNA2, TANC2, COL17A1, BGN, SLC41A1, TRIM16, GBP1, GSTA1, ABCA5, CEL, WNK2, KRT23, CYP2C19, CLDN12, MRC1, RASAL2, SKAP2, MUC3A, HPN, FGD6, IGFBP2, PEX5L, NUCB2, CERS4, FAM177B, DSG3, SERPINA5, LPCAT2, MMP1, SCIN, ITGBL1, SEMA3A, SERPINH1, SCGN, AP3M2, EPHX1, THY1, FN1, SPINK1, SLCO4A1, B3GNT3, INF2, TCN1, TMEM97, ETV1, SLC6A16, SLCO1B3, ACTN1, GC, SLPI, CLDN1, IFI30, BST2, REG3A, SLC38A3, MYEOV, SDC4, ATP2C2, ADAM10, SEL1L, S100A14, CCDC110, HLA-F, MSMB, BCL2L1, ITIH4, PLS3, ARL14, SPON2, CDA, BEX1, GCNT4, ANPEP, MALL, LAMA3, VIPR2, OR8D4, HBB, KLB, KIF13B, GRB10, PALLD, RARRES2, CHEK1, SCG3, GBP2, TMOD1, TREM1, ACTG2, AMBP, SLC16A10, GPNMB, DGKH, FUT3, EPHA4, PLXDC2, FAT1, NUF2, FXYD3, PDCD4, CALU, IFIT1, TNFAIP6, EDNRA, COL1A1, GREB1L, SEC11C, COMP, UNC79, TMT1A, ANKRD22, SPRY4, ARL4C, A1CF, IL20RB, KCNJ16, KCNJ5, RAC1, CEACAM7, PCSK1, SST, MPZL2, LYVE1, AQP8, IGF2BP2, CERS6, TGFBI, PRDX4, DLGAP5, ADIPOQ, SLC44A1, KLF5, ECI2, DSG2, FBXW12, MSLN, IL1A, CXCL14, CTSE, CELA2A, VSNL1, BRSK2, IGF2BP3, MFGE8, ACVR1C, REEP3, ALB, CCNB2, CHRDL1, CLU, KCNK1, RIC3, SFN, GPX2, MCU, STEAP2, TFF2, SLC35F2, CD9, SLC25A24, REG1A, TFF1, SLC38A5, SIDT2, SLC7A7, MTMR11, MKNK1, MMP7, MMP13, MYEF2, GPR137B, KRT17, ADAMTS2, NQO1, LGR5, MAP4K4, KIRREL2, IL2RG, TAGLN, PHYHIPL, MFAP2, SYCN, DTL, CKS2, OLFM4, ADAMTS12, TSPAN1, APLP1, GALE, MMP2, MSN, PADI1, IGFBP3, GBP4, ITGA3, PLAC8, GABRP, SKIL, PRKCI, GPX8, LEMD1, VILL, FLRT2, EPHX2, CDHR2, LPAR3, PI3, OR4D5, TF, SLC30A2, PLTP, TSPAN8, KRT7, LAMB3, B4GALT5, CCNA2, TMEM154, AEBP1, CKAP2, SLC26A9, PRSS2, TES, EHF, BCL11A, KRT6B, PDLIM7, LAMC2, SDCBP2, MISP, SAMD9L, PLA2G7, C1GALT1, PLA2G10, ALDH1A1, KLKB1, CPA1, SPON1, LAPTM5, SLC7A11, S100A4, SCNN1A, TIMP2, NUAK1, ITGB8, COL1A2, MKI67, IFITM1, ATP8A1, PLEK2, MX1, COL11A1, BIRC3, CUZD1, SLC30A8, LGALS2, SPOCK1, SLC39A5, PRR5L, HOXB6, RGN, PDIA2, RAB25, IGFBP5, MYO1E, GRB14, FLNA, LUM, CTHRC1, LGALS4, AFAP1, ANXA1, CCL18, ADAMTSL3, OSMR, CACNB3, ANKEF1, SCTR, DUOXA2, VLDLR, PON2, CPA2, FNDC1, ABCA12, GPSM2, COL10A1, GEM, AQP12B, KLK6, CFH, STIL, KIF1A, IFI44L, REG3G, ERN2, HILPDA, RHPN2, TTR, VNN1, RCN1, ADAM19, STAT1, MUC16, ITGA11, PEBP4, CAPN2, SLC16A4, MELK, SLC1A2, SFRP2, IRAK3, PRSS3, RAI14, MPV17L, SLC43A1, ASAP2, TM4SF1, CDH2, SLC2A1, DPP10, AZGP1, PROX1, MUC4, DUOX2, C1QTNF3, FOXM1, CTSB, PLK1, CHRM3, CTTN, F5, OAS3, NCF2, PLXNC1, WNT5A, MX2, BNIP3, MATN3, CTRC, PGM2L1, COL6A3, CPB1, OLR1, KRT6A, SULF2, EDIL3, NR4A1, CCDC141, CELA3A, TGM2, SLC25A15, ANXA10, ENPP1, PCDHB5, KCND2, AHR, PKHD1, PTPN12, CXCL12, ADH1B, ST6GALNAC1, SLC39A8, NCAPG, RBP1, ANXA3, IGFL2, AGR2, HMCN1, COL5A1, SPATS2L, ASPM, CRABP2, PRC1, CKMT1B, PERP, LDHA, IFI27, EPHA2, CCDC69, GJB2, SPRR1B, P2RX1, PLEC, MUC15, SLC16A12, GDA, EPYC, PDE8B, DMBT1, MMP11, KRT16, XAF1, KIF23, SEC14L2, ACADL, AREG, LONRF2, PIGR, ZC2HC1A, CELSR1, ITGB4, LGALS1, MUC13, HPGD, RAPGEFL1, FCGR2A, RRAS, PNLIP, CLDN18, S100A10, RGS1, CST1, BCAS1, PLAT, TMPRSS4, AOX1, EFNA5, ALDOC, CTSS, EFNB2, GUCA1C, TMC7, PAH, CDH17, CYB5A, PARM1, MAL2, DPYSL3, RND3, TNIK, GLS2, MUC17, CORO2A, IL1RN, CD55, CENPK, ANGPT2, LRP1, COL4A2, GPC6, SLC6A14, TRIP10, CD109, MSR1, HKDC1, EGLN3, KCTD16, RUNX2, CDK1, NRG4, FLNB, PGK1, SGPP2, PARP14, GREM1, ENTPD1, VEPH1, MXD1, CTSK, ECM1, GNA15, VDR, NET1, MSRB1, TRPV6, LIF, AHNAK2, S100A6, C5, FRMD6, STYK1, ITGB5, GPRC5A, HSD17B6, DCDC2, NFE2L3, AKR1B10, B3GNT5, PTTG1IP, PAK3, TRPS1, SEMA6D, CFTR, PNLIPRP2, AP1S3, SULT1B1, CLIC1, DKK1, EPS8L3, CST2, MT1F, FSTL1, OLFML2B, MUC1, PTGIS, SERPINB3, CLTB, NMI, MT1M, INHBA, CENPI, PDGFC, CYP2S1, PDGFRB, PRDM1, RAB31, TSPAN7, SPDL1, CDCP1, LIPH, PDK4, LTBP1, RGS2, SDC1, CEP55, GOLM1, DOCK5, PABPC4, ECT2, CEP170, PLAUR, TIFA, PRSS1, LY6E, CYP3A5, ST14, IL22RA1, CAPG, GAMT, LAMP5, CYP24A1, SEC23A, SMAGP, CBS, ESM1, TSPAN5, SPRR3, MOXD1, LPCAT4, IRF6, XDH, SFRP5, RPH3AL, PLEKHG1, PM20D1, EZR, MGLL, C2CD4B, TOP2A, AGMO, COL5A2, LRCH1, MUC5B, DEFB1, TRIM31, PDGFD, MBOAT2, TRIM29, NOX4, SPARC, SLC20A1, SLC9B2, ITGA2, POF1B, LYZ, ENC1, BANF2, NMUR2, SLC39A10, MYRIP, AQP1, LOX, TMED6, SLFN13, ENO1, EPS8, SFRP4, OAS2, MLPH, LOXL2, CXCL5, IFI6, OSBPL10, CAP1, KCNN4, TUFT1, FER1L6, COL4A1, TAP1, THBS2, RNASE1, KLK1

Column: pcbi.1013566.s003.xlsx-GSE71729-Unnamed_2
Genes (811): TMPRSS4, FGGY, UBE2T, IL21R, AHNAK2, EFNB2, FBP1, PARD6B, PRKCI, OGDHL, LZTS1, AHR, RBM3, TMEM92, ITGBL1, KLF5, SRPX2, MYLK2, FHL2, TMEM45B, MAOA, FOXC2, ARHGAP23, CHST13, PHLDA1, LCE2D, FKBP11, TBC1D2, MMP11, KRT17, PBK, EPHA4, PLCB2, MAL2, E2F3, IGSF9, CLEC4A, RNF183, ATP8B3, SKAP1, SKAP2, HLA-C, INS, VAV3, CPE, KRTAP5-8, AZGP1, BCAR3, HBB, CDCA8, LAMB3, BEST4, SPAG5, RBP1, IL1R2, CLDN4, TMT1A, ADCYAP1R1, CCL15, BTG2, TMEM200A, ANKRD33, PROM2, CTH, CLU, MMP17, CELSR1, GNG13, ZNF469, IL4I1, NMI, P2RX1, ANXA2, PRSS1, ZBTB16, ADAM9, PLA2G7, IGF1, ADH1C, MYEOV, TMEM25, IL1RN, CAMK2N2, ST6GALNAC1, MDFI, CAPN2, SFRP1, TNFAIP2, EIF3L, GPIHBP1, SLPI, GATM, SCRT2, TCEA3, COL12A1, KCNN4, TACSTD2, NFE2L3, MGLL, TUFT1, ABCC3, TRIM29, BHLHE23, BATF, CA9, BUB1, SYN1, COL3A1, ATAD3C, HMGCS1, COL8A2, KLHDC7B, CTHRC1, B4GALT4, ITPR3, MST1, SLC37A4, FXYD2, CD55, RRM2, CEP55, SAMD9, UNC5B, COL1A2, ANTXR1, TM4SF1, TMEM145, RIOK3, AQP1, NUCB2, IRS1, KRT33A, ECM1, VWF, IMPA2, CLIC1, MAD2L1, CACNA1E, IFT172, SLC16A5, TMEM97, GKAP1, GPRC5B, ADORA2B, HSPA1A, CDH1, CTRL, DTL, S100A6, SAT1, SLC20A1, S100A2, GSTA2, MBOAT2, LIMA1, SV2B, FAM107A, CDKN2A, VSIG2, MARCO, LGALS3, BCAM, ABAT, MXRA5, PRSS2, KRTAP11-1, AMY1C, TEKT2, KCNJ15, AGR2, ADM, DNAJC12, MX2, BNIP3, S100A10, SLC4A11, PHACTR3, MMP1, CEACAM7, EZR, GRAMD1C, SLC43A1, SPOCK1, REG1A, THEM5, ABCA3, ANPEP, CD320, LCE1A, RNF149, TLE2, CKLF, TIAM2, CR2, BLM, HOPX, SPARC, EXPH5, C1orf116, PNPLA3, HKDC1, F12, SCGN, RGN, SHISA4, AMIGO2, KLK10, APOL1, UBE2C, TIAM1, NOXO1, ATP1B1, IFI27, COMTD1, OR5H1, SLC16A3, LCE1D, FAM3D, SERPINA6, RAMP3, CYB5A, KCNJ8, HHEX, FUT1, DNAJC9, LIFR, CCL13, HMMR, DPT, PGM2, RBP7, NR0B2, APOC1, PHGDH, COLEC11, GABRP, NMU, OIP5, PLAC8, B3GNT3, NEUROG3, DHRS12, HBA1, IFITM5, SCAMP5, TNFRSF6B, NNMT, ISLR, HEPH, PERP, FAP, SDR16C5, TESC, BIRC5, NPTX2, CRIP1, PAIP2B, ARHGEF16, EPPK1, FMO2, CLDN5, SEC11C, GOLGA8F, POLM, B2M, PRR15, PRSS22, KRT85, CFD, VLDLR, TMPRSS5, LMNB2, DKK1, LRP8, UGT1A6, SIX1, GRB10, THBS2, ADRA2A, CRYAB, TM4SF5, COX7A1, RTN4RL2, BIRC3, MMP28, PLVAP, IDO1, ISG15, ECT2, VIPR2, GALNT12, ACTB, PRRX2, COXFA4L3, SERPING1, MAFA, IAPP, OASL, CTSK, EVI5L, GPT2, UBL4A, CCNB1, PDK4, RGS1, FXYD5, CCDC74B, EPB41L4B, KLK1, EPCAM, TMEM177, TGM2, DLGAP5, SLC30A2, PLAT, HAMP, COMP, AMPD3, RAB31, DPYSL3, WFDC2, KRT14, SEC14L4, GPC3, GPRC5A, IL27, NUF2, IGFBP3, TFRC, TPST2, FGL1, ELF3, FBLN5, MST1R, S100A12, FCN3, CD58, CYP3A7, MUC6, MICALL2, INHBA, PDE2A, AQP5, HK2, LAMP3, STK39, F11R, PTPRE, MATN4, B3GALT4, GMNN, ARPC1B, POMC, SYTL2, ZC3H12A, FBLN1, ALB, CD109, ITIH4, DEPDC1B, VILL, PON2, DAPP1, RAD51AP1, TTR, MT1G, PKP3, TMSB10, C1QTNF6, SDC1, JUP, GJB2, REG1B, GPX2, PCSK1N, LTB, OCIAD2, DLK1, LGI3, UMOD, RACGAP1, LGI4, MMP9, BEX1, CXCL5, ERBB2, SPOCD1, CC2D1A, MIA, FGF3, METRN, TSPAN1, F5, LMO7, LSR, GRB14, IL23A, NCAPH, CDH3, EFNB1, ITM2A, SPDEF, YWHAZ, MLXIPL, HBD, CAPN8, ZNF630, CDS1, IL20RB, GPX3, HTRA3, DCBLD2, TMEM100, TPD52L1, COX6B2, CTSG, BHLHE41, SCD5, CHAC1, AREG, P2RY2, IL33, MUSTN1, COL8A1, BAIAP2L2, CDC6, OAS3, SYT3, PLEK2, SLC39A8, MYOF, SHC2, TSPAN5, SLC12A2, TRIM59, CTSE, NKX2-8, OSBPL10, STAT1, SMR3A, TPM4, CNNM4, ACTA2, NUPR1, UPK3B, BIK, OSBPL3, LGALS7B, HOXB5, GRN, PLEKHG2, HLA-F, ARPC3, XBP1, TFF1, BACE1, PPARG, SEMA3C, SRPX, DUOX2, PRPH, PMEPA1, CDCA5, SPACA3, KLK11, RTP4, GPX8, NFKBIE, ACBD4, AKAP7, GJD3, CDH22, STRA6, LYZ, CHEK1, GRIN2D, SLC2A1, MET, OGFOD2, SERPINA3, COL10A1, EZH2, ANXA1, PDE8B, FAM131C, CEND1, ALOX5, PLK3, RAD51, COL5A2, IFIT1, CTRB2, PCP4, SLIT3, VAMP8, CALML4, TMEM130, EPS8L1, VDR, PTTG1, WNT6, TYMS, TDRD9, ASPHD2, IFI44, MT1M, EPHX1, RASD1, KRABD3, LGALS9C, KRT7, CGREF1, SERPINA5, FA2H, IL22RA1, SLC7A4, ALDH1A1, MUC1, ZWINT, DEFB1, NCAPG, CHST6, TFF2, TMEM191B, TMEM88, HBA2, PALLD, APOH, TSPAN8, CTNND2, ADAM8, CLPS, VCAN, PHLDA2, RFTN1, SAMD9L, NRCAM, CTTN, CXorf38, CEACAM1, SFN, COL1A1, MLPH, CXCL14, BAALC, CORO2A, BEGAIN, PLAU, C19orf33, WDHD1, RHPN2, SHROOM3, F10, IL4R, LOXL1, PDIA2, AP1S3, TNFRSF21, CCL17, GBP1, ISM1, SLCO2A1, ANXA3, SLC39A10, SORBS2, KYNU, UBD, TK1, KDELR3, NPY, CAPN12, EGLN3, PMM1, OAS1, LAMC2, ACP5, ASAP2, SH3KBP1, CKMT1A, LOXL2, FOXS1, TNFRSF12A, XRCC4, NDOR1, PRSS36, MT1H, MEIS1, FBXO2, CAPG, MUC20, MT1A, PBX4, AQP2, MT1X, B3GNT5, GBP5, RADIL, GHRL, NCF2, PTK6, ITGB2, GPX1, SLC7A7, KRT15, SETBP1, PRSS3, FANCA, TSPAN3, DUSP6, CMTM6, TNFRSF25, CHGA, S100P, S100A11, SNURF, HIF1A, GSTP1, SLC35F2, LEF1, SLC45A3, ADH1A, TNFSF4, FGD6, MPZL3, NQO1, PCSK9, S100A16, TFF3, TRPS1, SLC39A5, SRD5A3, NET1, STEAP1, AOX1, FAM3B, F3, SFRP2, ZBED3, CBFA2T3, GPR78, EMCN, MYO1A, ARPC2, SQLE, CENPF, FXYD3, MXD1, PLEKHH3, FBXO32, CSTA, ATP2C2, SDCBP2, KRT19, GLI1, USP18, SCARA5, PTX3, LAD1, CGNL1, CXCL2, SCARF1, RARRES2, RNF128, SCG5, HLA-A, GYPC, LGALS2, FN1, TFPI2, CAMK2N1, ADRA2C, EPHX2, PIK3C2B, HEPACAM2, AMBP, LRRC8A, IFI6, FCGR3A, LAMC3, FCGBP, MMP14, GBP3, PPP1R1A, SFTPC, KRT9, MDK, TMEM201, INCENP, GPHA2, SPC25, PLAUR, KCNK1, ID1, ITGA1, IL18, BEX5, CHST11, NGEF, DDX60, ECHDC3, FANCI, MOAP1, TAP1, A1CF, ITGA3, ADAM10, EVX1, IFI44L, ATOH8, RPH3AL, CEACAM3, RAMP1, GCNT3, XAF1, SAT2, VASP, MAT1A, SORD, CLEC3B, IFIT3, LGALS7, DNTTIP1, PLEKHN1, SFRP4, SPINT2, CBS, ITGB4, C7, ANLN, MT1F, HRC, CSTB, SULF2, ZNF503, GADD45G, NEFM, CLDN3, SKIL, IL11, RCAN2, MMP7, HOXC9, REEP2, MUC16, STAB1, KRTAP2-1, PDCD4, CRTC1, INA, PELI2, LGALS4, HPN, GSDMB, RELB, BANK1, SCGB3A1, CKS2, ZNF185, S100A14, MT1E, HOXB6, SULF1, ACSL5, SPON2, TFCP2L1, DRD4, SPINK5, TOP2A, VASH2, CP, TTYH1, ITGA11, COL4A2, CXCR4, PID1, CXCL12, COL5A1, ACHE, PTPRH, TSPAN7, MT1B, C1GALT1, COL16A1, DUSP26, RCOR2, S100A4, LTBP1, WNT10A, ACAT1, ISG20, SLC13A5, BEX2, TNS4, HBQ1, GAMT, MND1, IGF2BP3, CDCA7, MX1, HBM, BTBD16, PLA2G1B, KRT23, CALU, ZNF496, MALL, CDH11, RHBDL1, HRH1, DHRS9, NTRK2

Column: pcbi.1013566.s003.xlsx-GSE62452-Unnamed_2
Genes (991): CD109, C1GALT1, CHST11, SPATS2L, GBP2, ACADL, MMP1, DCDC2, MELK, TIMP2, DSG2, DLK1, MSLN, JADE1, NRCAM, CTSE, COL4A1, MKI67, S100P, RNF212, MUC17, GRPR, GCNT3, RALA, SPX, CST1, PPFIBP1, C7, L3MBTL3, BAIAP2L1, ATAD2, TFPI, CEL, ANTXR2, PNLIPRP1, TSPAN15, LAMC2, PON2, MMP12, OAS2, GPC6, PCDH7, ANXA2, BGN, ID1, RYR2, RGS1, TSC22D1, LIF, NUAK1, TMEM45A, ANKEF1, PI3, SMC6, ADH1B, ABAT, ZNFX1, PRR5L, FREM1, BTG2, SERPINA5, PLAUR, ATP2C2, PRR11, FBN1, LUM, BHLHE40, MUC13, ESM1, SLC20A1, TFF1, FXYD3, TNFAIP6, CYBB, SKAP2, CLPS, AQP12B, SLC16A3, CCNA2, GPHA2, PHGDH, PCSK2, CYP2C19, GOLM1, PPEF1, SERPINI1, LMO3, LRRC15, COL6A3, GXYLT2, S100A6, LGR5, TBC1D30, CCL20, SLC4A4, PLAC8, COL4A2, CTRB2, MOXD1, GPD2, TMEM45B, COL1A1, ANKRD22, NMUR2, LAD1, MT1F, MT1G, RND3, A1CF, MET, LAMB3, EDNRA, TGFBI, TNS4, LEMD1, KIF18A, FERMT1, CKMT1B, ALB, ANO5, GBP4, EGLN3, UGT2B11, PLS3, DPT, DTNA, INHBA, APOH, HLA-A, AP1S3, NPSR1, SKIL, FLNB, COL5A1, STK33, COL1A2, GREB1L, CTSB, AZGP1, SGIP1, CCL18, FUT3, PM20D1, IGFL2, RHBDL2, PGK1, FGL1, HK2, SLC25A12, VTCN1, SLPI, CELA2A, CCNB1, ZNF860, MIA, TRIM29, TRAK1, MMP11, IL1R2, SV2B, ZEB1, SYCN, ERBB4, ZNF185, CHAC1, ONECUT1, ADAM28, ABLIM3, SLC9B2, S100A10, TTLL7, ITPR3, SLC39A5, SPP1, ASPN, MRC1, ECT2, KIF12, TRIM59, ERN2, IL1RAP, MACC1, BICD1, THY1, FABP4, KIF11, CDCP1, DLGAP5, EPSTI1, USP2, DDC, EFNB2, RUNX2, CCDC69, CEMIP, INPP4B, ATP8A1, GPX2, MMP13, TNFSF4, GIPC2, ARL4C, NPC1, GUCA1C, IFI44, CAPN9, SLC16A1, MUC3A, PLXNC1, APBB2, G6PC2, SCGN, MFAP5, TMPRSS3, SLC6A14, PMEPA1, CTRL, DUOX2, GP2, VSIG2, SCIN, VEPH1, NCF2, PDE8B, SLC38A3, KRT8, HLA-DQB1, CATSPERB, PRKCI, RUMY2, IFI44L, GPNMB, CYP3A5, GRB10, NR4A3, OAS1, DPP10, EPCAM, SLC30A8, AREG, FKBP11, PLAU, PRDM1, ENO1, LAMP5, POSTN, EPB41L4B, PYGB, SLC3A1, COCH, SEMA7A, SEMA3C, S100A14, PLEK2, ERAP2, KRT6B, MISP, CHML, MYO1E, FCGR3A, BST2, WNT5A, SERPINB9, PLEC, SDC1, RGN, MPV17L, CAP1, SEC14L2, C1S, PDCD4, SEMA6D, COXFA4L3, LY6E, IGFBP5, STEAP4, DGKH, CD55, ZC2HC1A, REG3G, NRP2, CXCL10, FRMD6, APOL1, PLXDC2, ANXA10, ITGB4, PTTG1IP, SEC23A, TUFT1, SLC16A10, SRGAP2C, ARMC9, ACTB, ZBTB16, FHL2, ALOX5AP, SLC11A1, TANC2, CRAT, NPR3, ANXA1, CTNNB1, MALL, PFKP, PCSK1, COL5A2, TIMP1, KCNJ16, KLK1, CTNND2, MMP3, ACAT1, PRC1, DPY19L1, SLC4A11, CERS6, ABCA8, RAB26, IL1RN, FGD6, PRSS1, LOXL2, KCNK1, SAMD9, CSGALNACT2, MMP14, SLC44A4, ANO1, FBXW12, TOP2A, SEC11C, HLA-DRA, TMPRSS4, STAT1, RRAS, IRF6, HLA-F, STYK1, KIF23, ENTPD3, FAM3B, TMOD1, SERPINI2, AHNAK2, STAT2, AOX1, CFL1, GALNT5, ITGA3, S100A16, MMP9, AQP1, WDHD1, SDR16C5, CTTNBP2, BUB1, XAF1, KLK6, GATA4, EPHA4, FAP, PDIA2, MSN, CHST9, PDGFRB, ASPM, SLC7A11, HBA2, SPARC, SFN, TRIO, PEX5L, SLC9A2, TMEM97, ITGBL1, ANLN, CAPRIN2, IAPP, SLC16A12, PPARG, MYEOV, FXYD2, GRB14, RSAD2, OSBPL3, AP3M2, CXCL12, MCOLN3, SCNN1A, C5, ENPP1, CAPN2, JUP, MAP4K4, C1QTNF3, LBH, PRDX4, CEP55, PNLIP, ALDH1A1, ADAMTS6, ANPEP, MT1H, UGT2B15, RASGRF2, TF, ANXA8, PDZK1, LGALS2, PLA2G1B, BHLHA15, PPFIA2, HOXB5, FNDC1, NUF2, SERPINB2, EFNA5, RAI14, TCEA3, MYC, NR5A2, LGALS3BP, PLA2R1, SULT1C2, MATN3, MBOAT2, GSTA1, NUCB2, ALDH1L2, ARHGAP26, PRRX1, SH3PXD2B, NTRK2, FOSB, PAH, FCGR2B, MUC16, PARP4, CLIC1, PBX1, MAL2, DHRS9, SFTA2, REEP3, CTHRC1, P4HA1, CEACAM1, LOX, HSPG2, EPS8, F2R, TMEM88, SGK1, EDIL3, ARHGDIG, BHLHE41, NMU, PTPN12, CAPG, SACK1B, CKMT1A, DDX60L, CTSS, CHRDL1, SLC2A1, CCDC141, AMY2A, BMPR2, UBE2C, ITGAV, ITGA6, OLR1, ADAM9, IFI16, SPON1, TRPS1, TMC7, HTRA3, CTNNA1, ST8SIA3, PAIP2B, STK38, REG1A, NFIB, C6, SCG3, CDC6, BACE1, TSPAN1, CTSK, SLC30A2, OAS3, TGFB2, ITGB5, B3GNT5, CCDC110, IFI6, NCAPG, NT5E, SLC44A1, TRIM31, SLCO1B3, BEX1, GJB2, EZR, MX1, PTF1A, CELA2B, RAP1GAP, TPM2, POC1B-GALNT4, MICAL2, CDH11, AHR, XDH, GREM1, PYGL, GPX8, BNIP3, BRSK2, ACTN1, SAMD9L, WFDC2, ASAP2, TNC, CHAD, SLC35G1, PROX1, ACSL5, IMPA2, UACA, WNK2, MGLL, ITGB6, CPA1, RBPJL, DDR2, GSDMB, ITGA2, GBP5, SERPINB5, IGF2BP2, PARM1, CCNB2, SCD, LTBP1, DDX60, DNTTIP1, COL17A1, NMI, PARP9, MTMR11, KIF1A, SHCBP1, TMED6, OR10G9, NTM, GAS2, TTR, DPYSL3, ARHGAP42, RACGAP1, ATRNL1, COMP, MLPH, PPY, LPCAT2, MME, FAT1, LMO7, PERP, ACTG2, ARL14, RAB31, RASAL2, HILPDA, CDK1, AMY2B, ZDHHC7, LRP1, STIL, DSC3, RHPN2, TRHDE, SPTLC2, SYBU, SQLE, SLC39A8, GALE, ALDOC, FBXO32, OLFML2B, PGM2, CXCL5, LRIG1, MST1R, SULT1B1, NQO1, PLEKHG1, PKM, SLC26A9, POF1B, KIF14, XBP1, MKNK1, FSTL1, PGM2L1, ENO2, ZNF217, HEPH, RIC3, ANXA3, COL10A1, CELA3A, CTH, ANKRD62, GAPDH, KLF7, LGALS1, UBA6, KRT23, SLC43A1, VLDLR, NPY1R, LAPTM5, CDH3, PABPC4, CUZD1, SLC6A6, CBS, TRIM16, BCL2L15, CD9, RASA1, SRPX2, SCTR, DTL, SLC22A3, SCAMP5, ACTA2, IGFBP2, NEK2, RTKN2, FOXQ1, TIFA, PNLIPRP2, AKAP7, IRAK3, TRPV6, SLC2A3, AGMO, RARRES1, HPGD, DOCK5, ANKRD50, AMIGO2, LIPH, CEACAM5, B3GALT5, HPN, NRG4, HSD17B6, PDK4, PRSS3, EPYC, CLEC2D, LYZ, EPHX2, SEMA6A, KRT17, TNIK, FANCD2, RASD1, SLC7A2, CHGB, CAMK2N1, PSMB9, CHRM3, GPR87, CLIP4, ITGA11, CTRC, RGS2, GNMT, TRANK1, FBXL2, KRT6A, CARD11, TPX2, CFTR, PRLR, SULF1, GAN, B3GNT3, SSR4, KCNN4, IGFBP3, FCGR2A, SERPINH1, PTPRR, ETV1, ACVR1, SERPINB3, TFAP2A, ECM1, CYP2C18, HOMER2, ADAM12, EGF, TYMS, ANGPT2, KRT16, UNC79, PRKAR2B, F5, CD74, GDA, CPB1, CENPI, ENTPD1, SFRP4, SMC4, TTN, REG1B, TFPI2, MMP2, MFAP2, CEP170, PLS1, CALU, SULF2, MYOF, COL3A1, VIPR2, CLDN18, MSMO1, MXRA5, ESRRG, IL22RA1, GBP1, TSPAN8, TPM4, LRRN1, DSG3, CTTN, VCL, VSIG1, MUC1, GPT2, CYB5A, F11, GLS2, ADHFE1, VCAN, EPHA2, HUNK, BCAS1, PTK7, SCEL, CEACAM6, MYRIP, SST, CLU, GLRX, OSMR, AEBP1, CRIP1, NCEH1, TMEM154, HKDC1, PSAT1, CAST, ANTXR1, PCDHB5, KLKB1, UBE2T, GPRC5A, SACK1A, DPEP1, REG3A, TPST2, GC, MX2, CKAP2, STXBP6, PIGR, BRIP1, PDGFD, LGALS3, LEF1, KCND2, CXCL8, LCN2, ITGB3, TCN1, UGT1A1, SFRP2, HMCN1, CALD1, SORBS2, AGR3, BPIFB1, GMNN, LRCH1, CORO2A, CNKSR3, COL8A1, ADAM10, ECE2, COL11A1, P2RX1, CORIN, ITIH4, SP140L, TSPAN5, ZNF532, LAMA4, BCL2L1, SCG5, IL18, AQP8, FXYD5, RAB3C, PLAT, THBS2, OR8D4, FN1, PDGFC, CELA3B, ADAM19, GLT8D2, MAT1A, PTBP3, CDHR2, RNASE1, PKHD1, IFI27, HLA-B, HOXB3, DCBLD2, RAB25, SACK1D, MUC4, PAK3, CDH2, GPSM2, SIDT2, TFF2, CLEC7A, ECHDC3, PLOD2, PALLD, DKK1, RALB, SLC1A2, MFGE8, DAPP1, CERS4, FLRT2, CDH17, MXD1, FLNA, HLA-DQA1, TC2N, NDNF, KLB, NOX4, KRT19, SDK1, SLC25A15, XPO1, SLC17A4, SH3KBP1, NDC80, IDO1, LDHA, KIF26B, ITGB8, SEL1L, DEPDC1B, C2CD4B, RBP1, PDPN, TES, SNTG2, ARPC1B, A2ML1, F8, ACTN4, BIRC3, GATM, SGPP2, PLTP, PLA2G7, KLK7, CORO1C, CHGA, APLP2, ADAM22, TSPAN7, CLDN4, TBC1D2, HOXB6, ERV3-1, CFH, SYTL2, GJC3, PDLIM7, MR1, LYVE1, ACSM3, ADIPOQ, SUGCT, FANCI, TMC5, LONRF2, CD36, CST2, ITGA5, CPA2, TMSB10, AGR2, RAB23, DEFB1, NET1, CYP24A1, SLC16A4, RUNX1, ITGB1, CENPF, AMBP, OSBPL10, ABHD17C, SLC39A10, PXDN, DCBLD1, PARP14, FRRS1, LAMA3, MUC5B, KIF13B, EPHX1, SPINK1, OR4D5, CP, HBB, DIO2, VILL, DMBT1, ANGPTL1, MMP7, AFAP1, COL12A1, MT1M, MYLK, NEK7, PBLD, TGM2, SPOCK1, OCIAD2, FOXP2, FER1L6, SLC41A1, LIFR, GSTA2, IGF2BP3, AK4, MPZL2, GABRP, CENPK, SEMA3A, MUC15, EPS8L3, ECI2, PHYHIPL, KRT7, GAMT, KYNU, ADAMTS12, PADI1, LGALS4, ACACB, KPNA7, IL2RG, PRSS2, EHF, ST6GALNAC1, ERP27, ABCA5, PDLIM3
